Paper: PMC5104192
Gene lists read by software from the paper's tables and supplementary files (Rummagene). Names were converted to human gene symbols, whatever the organism studied; row order is not kept.

Column: NIHMS815183-supplement-supp_table6.xlsx-Supplemenary_Table_6-Disease
Caption: **Supplementary Tables 6**
Genes (5): ARSD, CHDH, CTRL, ID1, TFPI
